Paper: PMC11150477
Gene lists read by software from the paper's tables and supplementary files (Rummagene). Names were converted to human gene symbols, whatever the organism studied; row order is not kept.

Column: 41598_2024_63552_MOESM1_ESM.pdf-4-Unnamed_1; 41598_2024_63552_MOESM1_ESM.pdf-4-Unnamed_4
Genes (14): C12orf57, C2, C3, C5, C7, C9, CD82, CKLF, NUCLEOLIN, PLAC8, POLR3F, POLR3G, POLR3H, TBL1XR1
